Paper: PMC8054879
Source: Rummagene, which extracts columns of genes from supplementary tables. Genes are given as human symbols even where the study used another organism, and not in the table's order.

Column: v1.xml-Table_1-Antigena
Genes (5): CD86, CD40, CD83, CD80, CD14
